Paper: PMC6525467
Gene lists read by software from the paper's tables and supplementary files (Rummagene). Names were converted to human gene symbols, whatever the organism studied; row order is not kept.

Column: 12864_2019_5773_MOESM3_ESM.docx-0-Transcription_Factor
Caption: gsc, chrd, or a previous microarray analysis of X. laevis development (xpo1, wnt8b, krt) [**3**]  Figure S2. Comparison of microarray data with measurement by qRT-PCR. The fold change between Gam1 and control embryos for the indicated gene as measured by microarray and qRT-PCR are compared with each pair of bars corresponding to early gastrula, late gastrula, and early neurula, respectively. Asterisks indicate samples in which the RNA level was too low to measure by qRT-PCR. (DOCX 157 kb)
Genes (21): CREB1, E2F1, EGR1, ETS1, ETV1, FOXO1, FOXO3, GTF3A, HIF1A, HNF1A, HNF4A, HSF1, JUN, MYOD1, NANOG, POU5F1, SP1, SRF, STAT3, USF2, YY1

Column: 12864_2019_5773_MOESM3_ESM.docx-1-Transcription_Factor
Genes (17): AHR, CREB1, E2F1, E2F4, EGR1, ETS1, GATA1, GTF3A, HIF1A, HNF1A, HNF4A, JUN, ONECUT1, POU5F1, SP1, SP3, YY1

Column: 12864_2019_5773_MOESM3_ESM.docx-2-Transcription_Factor
Genes (16): E2F1, E2F4, EGR1, ETS1, HIF1A, HNF4A, HSF1, MYOD1, ONECUT1, POU5F1, SMAD3, SOX4, SP1, SRF, STAT1, YY1

Column: 12864_2019_5773_MOESM3_ESM.docx-3-Transcription_Factor
Genes (17): AHR, CREB1, E2F1, E2F4, EGR1, ETS1, GATA1, GTF3A, HIF1A, HNF4A, JUN, ONECUT1, POU5F1, SP1, SP3, SRF, YY1

Column: 12864_2019_5773_MOESM3_ESM.docx-4-Transcription_Factor
Genes (19): ATF2, CREB1, E2F1, EGR1, GATA1, HIF1A, HNF4A, HSF1, JUN, MYOD1, POU5F1, REPIN1, SP1, SP3, SRF, STAT1, STAT3, TCEAL1, YY1

Column: 12864_2019_5773_MOESM3_ESM.docx-5-Transcription_Factor
Genes (17): CREB1, E2F1, E2F4, EGR1, ETS1, GATA1, GTF3A, HIF1A, HNF1A, HNF4A, JUN, ONECUT1, POU5F1, SP1, SP3, SRF, YY1

Column: 12864_2019_Article_5773.nxml--Differential_Gene_Expression
Caption: identify common transcription factors that control the maximum number of differentially expressed genes in Gam**1**  Transcription Factor Network BuildingaHNF4αSP1c-Mycp53ESR1CREB1AP-1E2F1NF-YNF-kBYY1AP-2EGR1GATA-1Elk-1ETS1AROct-3/4c-JunE2F4HIF1AC/EBPβRelASP3GCRαHNF6AP-2AOct-1HNF1αSRF
Genes (20): AR, CREB1, E2F1, EGR1, ESR1, ETS1, ETV1, FOXO1, FOXO3, HIF1A, HSF1, MYC, MYOD1, NANOG, SP1, SRF, STAT3, TFAP2A, USF2, YY1

Column: 12864_2019_Article_5773.nxml--Unnamed_2
Genes (20): AR, E2F1, E2F4, EGR1, ESR1, ETS1, HIF1A, HSF1, JUN, MYC, MYOD1, ONECUT1, SMAD3, SOX4, SP1, SREBF1, SRF, STAT1, TCF7L2, YY1

Column: 12864_2019_Article_5773.nxml--Unnamed_4
Genes (20): AR, CREB1, E2F1, EGR1, ESR1, GATA1, HIF1A, HSF1, JUN, MYC, MYOD1, NFKB1, SP1, SP3, SRF, STAT1, STAT3, TCEAL1, TFAP4, YY1

Column: 12864_2019_Article_5773.nxml--Unnamed_6
Genes (18): AHR, AR, CREB1, E2F1, E2F4, EGR1, ESR1, ETS1, GATA1, HIF1A, JUN, MYC, NFKB1, ONECUT1, SP1, SP3, TFAP2A, YY1

Column: 12864_2019_Article_5773.nxml--Unnamed_8
Genes (19): AHR, AR, CREB1, E2F1, E2F4, EGR1, ESR1, ETS1, GATA1, HIF1A, JUN, MYC, NFKB1, ONECUT1, SP1, SP3, SRF, TFAP2A, YY1

Column: 12864_2019_Article_5773.nxml--Unnamed_10
Genes (18): AR, CREB1, E2F1, E2F4, EGR1, ESR1, ETS1, GATA1, HIF1A, JUN, MYC, NFKB1, ONECUT1, SP1, SP3, SRF, TFAP2A, YY1

Column: 12864_2019_5773_MOESM2_ESM.xlsx-Sheet1-Table_S2_Gene_Lists_Comprising_Prominent_Biological_Processes
Caption: which shortly follows the initiation of zygotic transcription at the MBT; late gastrula (stage 1**2**)  Table S1. Gene expression data matrix associated with the heatmap as shown in Additional file 1: Figure S1. Genes and expression values in the matrix are listed in the same order as they appear in heatmap. (XLSX 34 kb)
Genes (327): ACER3, ACTR3, AGR2, AHCTF1, AKR1C1, ALDH2, ARG1, ARHGAP23, ARHGAP29, ARHGEF3, ARPC1A, ARTN, ASXL1, ASZ1, ATP1A1, ATP1B2, ATP1B3, BAIAP2L1, BAMBI, BCAR3, BCL7A, BMP2, BMP4, BOC, BRF2, BRMS1L, C9, CBFA2T2, CDC16, CDC23, CDC25A, CDC50A, CDCA7, CDK5RAP1, CDK7, CHCHD3, CHMP2A, CHN1, CLCN3, CLK2, CNBP, CORO1C, CREB3, CREB3L4, CRLF3, CRX, CRY2, CYP17A1, CYP26C1, DBNL, DCPS, DDX6, DEDD2, DHRS3, DIO3, DLL1, DLX2, DNAJB11, DNAJC19, DND1, DUSP1, DUSP12, DYDC1, EGR1, ELAVL2, ELF1, ELOF1, EMP2, ERC1, ESRRA, EVX1, EXOSC1, EXOSC4, FASTKD4, FBXO7, FDPS, FEZF2, FGF8, FGFR3, FGFR4, FGFRL1, FHIT, FOXB1, FOXC1, FOXF1, FOXI2, FOXJ1, FOXN2, FOXN4, FOXO3, FOXP4, FRS2, FXR1, FZD2, FZD7, GABARAPL2, GIT2, GOLPH3L, GPRC5B, GTF3A, HBG1, HBP1, HESX1, HMGB2, HMGN2, HNF1A, HOXA11, HOXA2, HOXB4, HOXC5, HOXC6, HOXC8, HOXD1, HPGD, HSF2, HSPA1A, HSPA5, HSPA8, HSPD1, HYOU1, ICMT, IL22, ILK, INPP5D, INSIG2, INSM1, IRF2, IRX1, IRX2, IRX3, JMJD6, JUN, KIAA0319, KLF10, KLF6, KLHL20, LCMT1, LDLRAP1, LHX1, LIMA1, LMO1, LMX1B, LOXL3, LPIN2, LSM11, MACROH2A2, MARVELD3, MASTL, MBD1, MCU, MDFIC, MDP1, MED26, MED4, METTL3, MEX3C, MLXIP, MON2, MRE11, MRPL44, MSX1, MTCH1, MTMR3, MTSS1, MYF5, NCK1, NCOR2, NDRG2, NEK4, NEK6, NELL2, NFIL3, NFKB1, NFYB, NFYC, NHERF4, NIFK, NOLC1, NOVA2, NUP160, NVL, OBI1, ORMDL1, OXR1, PARP1, PBX2, PCNA, PCSK6, PDGFA, PDGFRA, PFDN5, PFKM, PHACTR1, PIAS4, PLK1, PLK2, PLPP3, PMEPA1, PMP22, POLA1, POLR1B, POLR1C, POLR1D, POLR1G, PPM1D, PPP1R15B, PPP1R37, PRDM12, PRDX4, PRDX5, PRKRIP1, PSMA4, PSMD14, PSMD8, PSME4, PTBP1, PTP4A1, PTPN3, RAB2B, RAPGEF2, RARG, RASAL2, RBFOX2, REXO4, RGS1, RGS2, RND1, RNF152, RNF168, RPS2, RPS9, RUNX1T1, RXRB, SAC3D1, SAP30, SAP30BP, SCAP, SCFD1, SCOC, SEC22B, SENP1, SF3B1, SFR1, SFRP5, SGK1, SH2D2A, SH3BP5L, SH3D19, SHCBP1, SIAH1, SIX3, SKP1, SLC18A1, SLC25A5, SLC44A4, SMAD6, SMARCA2, SMARCC1, SMC5, SOX2, SPOPL, SPTLC2, SSU72, STK17A, STK39, STRAP, STXBP3, STXBP6, SUPT4H1, SYTL2, TACC3, TAF11, TAF3, TBC1D10A, TBC1D31, TBX2, TBX3, TCF25, TDG, TELO2, TENT5A, TFAP2A, TFAP2B, TFPT, TGS1, TIPRL, TMLHE, TRAFD1, TRIM28, TRIM29, TRIM71, TRRAP, TUBGCP6, TULP3, TWIST1, TWIST2, TXNRD1, UBE2D2, UBE2D3, UBE2E2, UBE2L3, UBE2V2, UCHL3, UNC5B, USP5, VAC14, VDAC1, VDAC2, VEZF1, VILL, WDR77, WNT11, WNT8B, XRCC2, YTHDF1, ZBTB14, ZBTB2, ZBTB44, ZFP36L2, ZFX, ZHX3, ZIC5, ZNF182, ZNF212, ZNF335, ZNF507, ZNF750

Column: 12864_2019_5773_MOESM2_ESM.xlsx-Sheet1-Unnamed_1
Genes (262): ABI2, ACAT1, ACTR3, ADA2, AGR2, AHCTF1, AKR1C1, ALCAM, ALDOC, ALKBH5, ARG1, ARPC1A, ARTN, ASPSCR1, ASXL1, ASZ1, ATP1B3, ATP6V1G1, BAMBI, BMP2, BMP4, BOC, CBFA2T2, CCDC18, CDC16, CDC23, CDC25A, CDC50A, CENPT, CFAP298, CHCHD3, CHKB, CHMP2A, CHN1, CLCN3, COPS4, CORO1C, COX18, CREB3L4, CRX, CYP11B1, CYP26C1, DBNL, DDX52, DDX6, DEDD2, DHRS3, DLL1, DNAJC19, DNER, DUSP1, DYDC1, DYNC2I2, DZIP1, EBP, EDC3, EEA1, EGR1, EMP2, ERMP1, ESRRA, EXOSC4, FBXO7, FDPS, FEZF2, FGF8, FGFR3, FGFR4, FGFRL1, FOXB1, FOXC1, FOXF1, FOXI2, FOXJ1, FOXN2, FOXN4, FOXO3, FRS2, FUNDC1, FZD2, FZD7, GABARAPL2, GFOD2, GINS4, GOLPH3L, GPRC5B, HBG1, HESX1, HMGB2, HMGCS1, HMGCS2, HNF1A, HOXA2, HOXB4, HOXD1, HPGD, HSPA1A, HSPA5, HSPA8, HSPD1, ICMT, ILK, INSM1, IRX1, IRX2, IRX3, JMJD6, JUN, KLF6, KLHL20, LHX1, LMX1B, LNPK, LOXL3, MACROH2A2, MAP1LC3A, MASTL, MBD1, MDH1, METTL3, MEX3C, MFAP3, MID1IP1, MIP, MOB4, MRE11, MRPL11, MRPL15, MRPL18, MRPL19, MRPL28, MRPL30, MRPL40, MRPL44, MSL2, MSMB, MSX1, MTCH1, MTSS1, MTX3, MYF5, NCAPD3, NCAPH, NCK1, NCOR2, NDRG2, NDUFA8, NDUFS7, NDUFS8, NEK4, NEK6, NELL2, NFKB1, NIFK, NOLC1, NUP160, PARP1, PCNA, PDGFA, PDGFRA, PEX19, PFKM, PIAS4, PLK1, PLK2, PLPP3, PLS3, PLSCR4, PMP22, POLR1B, PPAN, PPAN-P2RY11, PRDX4, PSMA4, PSMD14, PSMD8, PSME4, PTBP1, PTPN3, RAPGEF2, RARG, RASAL2, RBFOX2, RND1, RNF168, RPS9, RRM1, RTCB, RUNX1T1, RXRB, SAC3D1, SAP30, SCAP, SCFD1, SEC11A, SEC22B, SF3B1, SFRP5, SGK1, SH2D2A, SH3D19, SIAH1, SIX3, SKP1, SLC25A5, SLC37A4, SLC38A2, SMAD6, SMARCA2, SMARCC1, SMC2, SMC5, SNAP29, SNX30, SOX2, SRFBP1, STRAP, STXBP3, SUPT4H1, SYTL2, TACC3, TAF11, TBC1D10A, TBCE, TBL3, TBX2, TBX3, TDG, TEKT2, TFAP2A, TFAP2B, TFPT, TGS1, TK1, TK2, TMEM106B, TRAPPC2L, TRAPPC6B, TRIM28, TRIM71, TRRAP, TUBGCP6, TULP3, TWIST1, TWIST2, TXNRD1, UNC5B, UNG, UTP6, VDAC1, VEZF1, VILL, VPS37A, WDR77, WIPI1, WIPI2, WNT11, WNT8B, XRCC2, ZFP36L2, ZMPSTE24, ZNF335

Column: 12864_2019_5773_MOESM2_ESM.xlsx-Sheet1-Unnamed_2
Genes (312): ABHD3, ACAT1, ACER3, ACSBG1, ACY3, ADA2, AEN, AGR2, AHCTF1, AKR1C1, ALCAM, ALDH2, ALDOC, ALKBH5, ANKRD11, ARG1, ARL4A, ARPC1A, ASB13, ASXL1, ASZ1, ATP5F1C, ATP5MC1, ATP5MC3, BAMBI, BCAR3, BCL7A, BMP2, BMP4, BOC, BRMS1L, C9, CBFA2T2, CDC50A, CDCA7, CDK5RAP1, CDKAL1, CHKB, CLCN3, CLK2, CNBP, CORO1C, CREB3, CREB3L4, CRLF3, CRX, CYP11B1, CYP17A1, CYP26C1, DBNL, DDX6, DHRS3, DLL1, DLX2, DNAJB11, DNAJC19, DND1, DNER, DUSP1, DUSP12, DZIP1, EBP, EGR1, ELF1, ELOF1, EMP2, ERC1, ERMP1, ESRRA, ESS2, EXOSC1, FBXO7, FDPS, FEZF2, FGF8, FGFR3, FGFR4, FHIT, FOXB1, FOXC1, FOXF1, FOXI2, FOXJ1, FOXN2, FOXN4, FOXO3, FOXP4, FRS2, FXR1, FZD2, FZD7, GANAB, GGNBP2, GGPS1, GINS4, GPRC5B, GTF3A, GTPBP10, H1-0, HAO1, HBP1, HBS1L, HESX1, HMGB2, HMGCS1, HMGCS2, HNF1A, HOXA11, HOXA2, HOXB4, HOXC5, HOXC6, HOXC8, HOXD1, HPGD, HSF2, HSPA1A, HSPA5, HSPA8, HSPD1, HYOU1, ICMT, ILK, INPP5D, INSIG2, INSM1, IRF2, IRX1, IRX2, IRX3, JMJD6, JUN, KIAA0319, KLF10, KLF6, KMO, LCMT1, LHX1, LMX1B, LNPK, LOXL3, LSM11, MACROD2, MACROH2A2, MAP1LC3A, MARVELD3, MBD1, MDP1, MED4, MEST, METTL13, METTL3, MEX3C, MGAT3, MIP, MOGAT3, MRE11, MRPL40, MRPS12, MSL2, MSMB, MSX1, MTCH1, MTMR3, MTSS1, MYF5, NCK1, NCOR2, NDRG2, NDUFA8, NEK6, NFKB1, NFYB, NIFK, NOLC1, NOVA2, NT5C3A, NVL, OAT, ORMDL1, OXR1, PAPSS1, PAPSS2, PARP1, PBX2, PCNA, PDGFA, PDGFRA, PDLIM5, PFDN5, PIAS4, PKM, PLK2, PLK3, PLPP3, PMEPA1, PMP22, POLA1, POLR1B, POLR1C, POLR1D, PON2, PPP1R15B, PRDM12, PRDX4, PRDX5, PSMA4, PSMD14, PSMD8, PSME4, PTBP1, PTP4A1, PTPN3, QTRT2, RAPGEF2, RARG, RASAL2, RBFOX2, RGS2, RIOK3, RND1, RNF152, RNF168, RPE65, RPL3, RPS12, RPS2, RRM1, RTCB, RUNX1T1, RXRB, SCAP, SCFD1, SENP1, SF3B1, SF3B2, SFRP5, SGK1, SH3BP5L, SH3D19, SIAH1, SIX3, SLC25A1, SLC25A3, SLC25A5, SLC2A1, SLC35A1, SLC38A2, SMAD6, SMARCA2, SMARCC1, SMC5, SOX2, SPSB4, SSU72, STK17A, STK39, TACC3, TAF11, TBC1D10A, TBCE, TBX2, TBX3, TCF25, TDG, TEKT2, TELO2, TENT5A, TFAP2A, TFAP2B, TFPT, TINAGL1, TK1, TK2, TKTL2, TMEM106B, TRAPPC2L, TRIM28, TRIM71, TRRAP, TULP3, TWIST1, TWIST2, TXNRD1, UBE2D2, UBE2D4, UBE2F, UBE2V2, UBR7, UCHL3, UFD1, UNC5B, UNG, USB1, USP5, VAC14, VDAC1, VEZF1, WDR77, WNT11, WNT8B, XRCC2, YTHDF1, ZBTB14, ZFP36L2, ZFX, ZHX3, ZIC5, ZNF182, ZNF212, ZNF335, ZNF750

Column: 12864_2019_5773_MOESM2_ESM.xlsx-Sheet1-Unnamed_3
Genes (371): ACAT1, ACBD3, ACER3, ACSBG1, ACSM3, ACTR3, ACY3, ADA2, AEN, AGPS, AGR2, AHCTF1, AKR1C1, ALDH2, ALDOC, ARG1, ARTN, ASXL1, ASZ1, ATP1A1, ATP1A4, ATP5MC1, ATP5MC3, ATP6V1G1, ATRIP, BAMBI, BCAR3, BMP2, BMP4, BOC, BRF2, C9, CAMLG, CBFA2T2, CDC16, CDC23, CDC25A, CDK5RAP1, CDK7, CERS5, CHCHD3, CHKB, CHN1, CLCN3, CNBP, COPS4, COQ9, CORO1C, CPXM2, CRAT, CREB3L4, CRX, CRY2, CSTF3, CYP11B1, CYP17A1, CYP26C1, DBNL, DCAF10, DCAF5, DCPS, DDX52, DDX6, DEDD2, DGKE, DHRS3, DIO3, DLL1, DLX2, DNAJC19, DND1, DNER, DPP9, DUSP1, DUSP12, DYDC1, EBP, EDC3, EGR1, ELAVL2, ELF1, ELOVL7, EMP2, ERC1, ERMP1, ESRRA, ESS2, ETHE1, EXOSC4, FAAP24, FASTKD4, FBXO44, FBXO7, FDPS, FEZF2, FGF8, FGFR3, FGFR4, FGFRL1, FKBP11, FOXB1, FOXC1, FOXF1, FOXI2, FOXJ1, FOXN2, FOXN4, FOXO3, FOXP4, FRS2, FUNDC1, FUT1, FXR1, FZD2, FZD7, GABARAPL2, GALNT6, GANAB, GDPD1, GFOD2, GINS4, GIT2, GK5, GMPS, GNPDA2, GPRC5B, GTF3A, GXYLT1, HAO1, HBG1, HBP1, HESX1, HMGB2, HMGCS1, HMGCS2, HNF1A, HOXA11, HOXA2, HOXB4, HOXC5, HOXC6, HOXC8, HOXD1, HPGD, HSPA1A, HSPA5, HSPA8, HSPD1, ICMT, IL22, ILK, INPP5D, INSIG2, INSM1, INTS7, IRX1, IRX2, IRX3, JMJD6, JOSD2, JUN, KLF10, KLF6, KLHL20, KMO, LDLRAP1, LHX1, LMO1, LMX1B, LOXL3, LPIN2, MACROD2, MACROH2A2, MAP1LC3A, MASTL, MBD1, MDFIC, MDH1, MED26, MED4, MEST, MEX3C, MGAT4A, MLXIP, MRE11, MRPL15, MRPL18, MRPL19, MRPL28, MRPL30, MRPL44, MSMB, MSX1, MTCH1, MTMR3, MYF5, NCK1, NCOR2, NDRG2, NDUFA8, NDUFS7, NDUFS8, NEK4, NEK6, NFIL3, NFKB1, NFYB, NHERF4, NOLC1, NT5C3A, NUDT17, NUDT6, OBI1, OTOG, PAPSS1, PAPSS2, PARP1, PBX2, PCNA, PDGFA, PDGFRA, PFDN5, PFKM, PGAP3, PIAS4, PKM, PLA2G12A, PLK1, PLK2, PLPP3, PLS3, POLR1B, POLR1G, PON2, PPA2, PPM1D, PPP1R37, PPT2, PRDM12, PRDX4, PRDX5, PRKRIP1, PRP4K, PRTFDC1, PRXL2A, PSMA4, PSMD14, PSMD8, PSME4, PTBP1, PTP4A1, PTPN3, RAPGEF2, RARG, RASAL2, RBFOX2, REXO4, RGS2, RIOK3, RND1, RNF168, RPE65, RPS9, RRM1, RTCB, RUNX1T1, RXRB, SAP30BP, SCAF8, SCFD1, SCOC, SDSL, SEC11A, SEC22B, SENP1, SEPHS2, SF3B1, SFR1, SFRP5, SGK1, SH2D2A, SIAH1, SIX3, SKP1, SLC25A1, SLC25A5, SLC27A2, SLC38A2, SLC44A4, SLC7A4, SMAD6, SMARCA2, SMARCC1, SMC5, SOX2, SPOPL, SPTLC2, SSU72, STK31, STRAP, STXBP3, SUCLG1, SUPT4H1, SYTL2, TAF11, TBC1D10A, TBCE, TBL3, TBX2, TBX3, TCF25, TDG, TECR, TFAP2A, TFAP2B, TFPT, TGS1, THOC7, TINAGL1, TIPRL, TK1, TK2, TKTL2, TMEM18, TMLHE, TPST1, TRAPPC2L, TRAPPC6B, TRIM28, TRIM29, TRIM71, TRRAP, TULP3, TWIST1, TWIST2, TXNRD1, UBE2D3, UBE2E2, UBE2L3, UBE2V2, UBE3B, UCHL3, UEVLD, UFC1, UFD1, UNG, UQCRC2, USB1, USP5, UTP6, VAC14, VDAC1, VEZF1, VPS37A, WDR77, WIPI1, WIPI2, WNT11, WNT8B, XRCC2, ZBTB14, ZBTB2, ZBTB44, ZFP36L2, ZFX, ZHX3, ZIC5, ZMPSTE24, ZNF335, ZNF507, ZNF750
